Paper: PMC10557631 (part 5 of 6)
Source: Rummagene, which extracts columns of genes from supplementary tables. Genes are given as human symbols even where the study used another organism, and not in the table's order.

Column: media-1.xlsx-TableS8_-_TableS8_Gene_module_l-Unnamed_47
Caption: From 11 marmosets (**TableS1**)
Genes (705): ABCA8 ABO ABT1 ACLY ACOT9 ACOX2 ACSL1 ADAM17 ADAMTS7 ADAMTSL1 ADGRB1 ADORA1 ADPGK AEBP2 AFG2B AIDA AKAP17A AKAP8 AKR7L ALG13 ALS2 ALX1 AMDHD1 AMMECR1 AMZ1 ANAPC1 ANGPTL2 ANKRD13A ANKRD24 ANKRD35 ANKRD61 APBB3 APTX ARFGAP3 ARHGAP22 ARHGEF2 ARHGEF37 ARHGEF5 ARL6 ARSD ART3 ASAP3 ASB1 ASMT ATAD2B ATAT1 ATP10D ATP13A1 ATP2A3 ATP4A ATP5MF ATRN ATXN10 ATXN1L ATXN7L2 B3GAT1 B3GAT3 BAHCC1 BAZ2B BCAP31 BCO2 BCR BICD2 BICDL2 BIRC6 BSG BTLA BTN2A2 BUD13 C11orf97 C14orf132 C21orf91 C2CD4D C3orf70 CA9 CACNA1I CAD CALCB CALR CALR3 CAMK2N1 CAMTA1 CAND2 CANT1 CAPRIN1 CAPZA1 CASP2 CASP6 CASZ1 CATSPERG CCDC116 CCDC171 CCDC66 CCDC71 CCL1 CCNE1 CCRL2 CCT6B CD22 CD58 CD80 CD81 CDC37 CDK10 CDKL3 CDKN2AIP CDYL2 CEBPZ CEP131 CEP19 CEP57L1 CEP68 CERKL CES2 CFAP298 CFAP97 CFL1 CGGBP1 CHD1L CHEK2 CHIC2 CHMP4B CHRDL2 CHTOP CIAO2A CILP CIMAP2 CMTM2 CMTR1 CNMD CNNM4 CNOT1 CNTROB COG7 COL14A1 COL23A1 COL6A6 COMMD5 COPS3 COQ3 COQ9 CPAP CPSF6 CREB3L2 CREBBP CRLS1 CSPP1 CSTF1 CWC27 CYB561A3 CYB5R4 CYBRD1 CYP2R1 CYP39A1 CYP4V2 DCAF4 DCP2 DCSTAMP DCTN5 DDX6 DEFB119 DESI1 DHDDS DHRS1 DHX29 DHX32 DHX37 DIAPH3 DKC1 DLL1 DMRT1 DNAAF8 DNAH8 DNAJC12 DNAJC5 DOLK DPH7 DRAM2 DRC7 DSEL DUS4L DYNC1LI2 DYNC2H1 DYNC2LI1 EFCAB13 EHMT2 EIF2AK3 EIF4EBP1 ELOA ENDOD1 ENDOU ENTREP3 EOGT EPHX2 EPN1 ERAL1 ETAA1 ETF1 ETFDH ETNK2 ETV5 EVC EXOG EXOSC7 EYA4 F7 FABP1 FADD FAM107A FAM135B FAM178B FAM185A FAM193A FAM221A FAP FASLG FAT1 FAT2 FAXDC2 FBXO36 FBXO8 FBXW9 FGF18 FGF7 FGG FH FIBIN FIRRM FKBP7 FLAD1 FMO3 FOXR1 FRK FSD1L GAB3 GALC GALNS GALNT3 GAMT GAREM1 GATD1 GBA1 GBF1 GDAP2 GEMIN6 GEN1 GGPS1 GLI1 GMPPB GNMT GNS GOLGA2 GPKOW GPR108 GPR137B GPR149 GRIK4 GRPEL1 GRPEL2 GTF2E1 GTF3C3 GTPBP1 GXYLT2 H1-10 H6PD HAUS5 HDAC1 HDAC4 HDHD5 HEG1 HES4 HGS HINFP HIP1R HMG20A HMOX2 HNRNPA3 HSF1 IFIT1 IFIT5 IGSF9 IL17F IL17RA IL37 IMPG2 ING1 INO80D INSYN2A INTS13 IP6K1 IRF2BP1 ITFG2 KANSL2 KANSL3 KASH5 KATNAL1 KBTBD3 KCNN3 KCNQ1 KCNT1 KCTD8 KDM3B KDM5B KIAA0513 KIAA0586 KICS2 KIF14 KIF18A KIF3B KIF7 KIRREL1 KLC2 KLK10 KLKB1 KRABD2 KXD1 LARP4B LATS2 LCT LCTL LGR6 LIG1 LIMK2 LIN9 LINC02210-CRHR1 LINS1 LONRF3 LRRC8D LRRC9 LSM11 LSM12 LY86 LYNX1 LYPD4 LYRM7 M1AP MAN2A2 MAP3K11 MAP3K13 MAP3K4 MAP3K8 MAPT MCEE MECP2 MED15 MEGF6 MEN1 MESD METTL14 METTL15 METTL25B METTL3 METTL5 METTL6 MFSD1 MGAT4A MGME1 MINDY1 MMAA MOAP1 MOB3C MOCOS MON1A MORC4 MOV10 MOV10L1 MPHOSPH9 MRM3 MRPL4 MRPL49 MSX2 MXRA8 MYCL MYL11 MYO1C MYT1 NABP1 NAPB NAT1 NCAPD2 NCBP1 NIF3L1 NMD3 NOA1 NOD1 NPEPL1 NPHS1 NPNT NR2F6 NR5A2 NRAP NRN1L NSMCE1 NTPCR NTSR2 NUP133 NUP153 NUP35 NUP43 NUP50 NUP93 OAZ2 OCEL1 OVCA2 OVGP1 P2RX7 P2RY10 PALLD PANK1 PAOX PAPSS2 PAXIP1 PBLD PCDH17 PCYT2 PDGFRL PDXDC1 PEF1 PGAP2 PGRMC1 PHF23 PHF5A PHF7 PIEZO2 PIGB PIH1D1 PIWIL2 PKD1L3 PLAAT2 PLAT PLCD3 PLCH2 PLEKHG5 PLEKHH2 PLEKHM1 PLSCR4 PMM1 PNPLA2 PNPLA6 POC5 POLG2 PPHLN1 PPIH PPIP5K1 PPP1R12C PPWD1 PRCP PRDM10 PRELID3A PRKAA2 PRKAR2B PRKCSH PRKX PROCA1 PROX1 PRPF39 PRXL2C PSD4 PSMA8 PSMD7 PTCRA PTPRA PUM3 PUS7 PYM1 RAB37 RAB40B RAB4A RAB7A RABGEF1 RAD1 RARB RBFA RBM19 RBM28 RBM33 RBM4B RC3H1 RCBTB2 RCC1 RDH13 REST REXO4 RGS2 RHAG RHBDD1 RIBC1 RIMKLB RINT1 RNASEL RNF114 RNF125 RNF166 RNF217 RNF32 RNF40 RPA3 RPL41 RPS6KB1 RTCA RUSF1 RYK SAP30BP SCLY SCUBE2 SDR39U1 SEH1L SELENOW SERP2 SETMAR SF3A1 SF3B4 SFI1 SFRP4 SFXN1 SFXN2 SHQ1 SINHCAF SIRPA SLAMF6 SLC10A3 SLC11A2 SLC16A13 SLC22A23 SLC25A25 SLC25A37 SLC26A8 SLC27A5 SLC2A4 SLC2A9 SLC30A1 SLC35A1 SLC35B3 SLC35F2 SLC4A1AP SLC6A12 SLC9D1 SLCO1A2 SMG8 SMIM1 SMPD2 SNCAIP SNRNP25 SNRNP35 SNTG2 SPATA25 SPHKAP SPINDOC SPPL2A SQLE SRFBP1 SRM SRRD STAM STAP1 STARD4 STARD7 STK17B STK33 STRC SUFU SUGCT SULT2B1 SUMO3 SUPT20H SWI5 SYCE1 SYCP1 SYNC SYT2 TAF12 TAF5L TAGLN TBC1D13 TBC1D25 TBC1D9 TCEAL9 TCP11L1 TDRP TENT2 TEX11 TFEC TGDS THUMPD3 TIMM17B TIMM23 TIMM8A TINF2 TLCD3A TMC2 TMC4 TMC6 TMC8 TMED7 TMEM117 TMEM134 TMEM145 TMEM163 TMEM222 TMEM231 TMEM234 TMEM265 TMEM33 TMEM39B TMIE TMTC3 TNFRSF10B TNFSF14 TNNT3 TOB2 TOX3 TP53I13 TPM4 TPP1 TPPP3 TRAF3IP2 TRAF5 TRIM23 TRIM36 TRIM45 TRIM54 TRMT61B TRMT9B TRPC1 TRPM6 TTC27 TTK TTLL6 TTLL9 TYSND1 UBAC1 UBALD2 UBASH3A UBE2M UBE4B UBIAD1 UBXN2B UBXN8 UCN UFL1 UQCC1 UROC1 USP19 USP30 USP38 UTP14A VBP1 VEGFD VEPH1 VIT WASF3 WBP1L WBP2NL WDCP WDR5 WDR62 WDR64 WDR89 WFDC3 XPO1 XPO4 YIPF6 YME1L1 ZBTB20 ZC3H8 ZCCHC14 ZDBF2 ZDHHC15 ZDHHC16 ZDHHC6 ZFAT ZGPAT ZNF140 ZNF174 ZNF195 ZNF212 ZNF219 ZNF274 ZNF334 ZNF385C ZNF385D ZNF408 ZNF43 ZNF45 ZNF462 ZNF480 ZNF484 ZNF517 ZNF547 ZNF563 ZNF570 ZNF579 ZNF582 ZNF598 ZNF683 ZNF692 ZNF710 ZNF74 ZNF770 ZNF771 ZNF782 ZNF786 ZNF829 ZNF879 ZSCAN4

Column: media-1.xlsx-TableS8_-_TableS8_Gene_module_l-Unnamed_48
Caption: From 11 marmosets (**TableS1**)
Genes (528): ABCB6 ABHD16A ABHD17A ACAP3 ACAT2 ACP2 ACSL6 ACTR1B ACYP1 ADGRB2 ADGRV1 ADIRF AIMP1 AK7 AK9 AKAP7 AKT2 ALDH1L1 ALDH1L2 ALDOC ALKBH2 ANAPC11 ANAPC13 ANGPTL6 ANKRD37 ANKRD39 AP2S1 AP5M1 ARHGAP33 ARHGEF25 ARL3 ASH2L ASIC4 ASTN2 ATAD3A ATG4A ATG4D ATP5IF1 ATP6V0D1 ATP6V1C2 ATP6V1E1 ATP6V1G2 AUP1 B9D2 BANF1 BCKDK BCL3 BEAN1 BET1L BEX3 BEX5 BLVRB BRAT1 BTBD6 BUD31 C12orf56 C19orf81 C1orf174 C20orf204 CA6 CALM3 CAPN14 CARD9 CASR CCBE1 CCDC27 CCDC85B CCNG2 CCS CCT4 CCT7 CCT8 CD2BP2 CD300LF CDK7 CDKAL1 CDYL CENATAC CFAP221 CHCHD1 CHGA CHMP3 CHST8 CIB1 CIDEA CISD1 CISD3 CLTB CLU CMC2 COA1 COA3 COA6 COA8 COG4 COL13A1 COL4A1 COPRS COPS6 COQ7 COQ8A COX5B COX7A1 COX7A2 COX7B COX8A CPA5 CPT1B CPT1C CRELD1 CRLF3 CRPPA CRYBB2 CTNNB1 CTTNBP2 CTXN2 CUTA CUTC CYC1 DALRD3 DAP3 DBP DCPS DCTN2 DDRGK1 DDX24 DDX54 DEAF1 DECR2 DERL2 DHPS DIS3 DNAJA1 DNAJC2 DPM3 DPP7 DUSP4 DUSP7 DYNC1H1 DYRK3 E2F2 E2F3 EDC4 EGFL7 EIF1B EMG1 ENTPD5 EPHB6 ERGIC3 ESR1 ETFB EVA1B EVL F12 FAABTP FAHD2A FAIM FAM162A FAM228A FAM76B FAM89B FANCC FARSA FASTKD4 FBLL1 FBXL3 FCAR FKBP2 FLII FLOT1 FPGS FUS FUT9 GAS2L1 GAS6 GBA2 GET3 GNG3 GOLGA3 GOT2 GPC3 GPN2 GPN3 GPR162 GPRASP1 GPRASP2 GPRASP3 GPT GTF2F2 GTF3C1 GUCA1C HAGH HAPLN2 HAX1 HCFC1R1 HDDC3 HEMK1 HHIPL1 HINT2 HKDC1 HMOX1 HNRNPU HRH1 HSD11B1L HSD17B1 HSP90B1 HYAL2 IAH1 IFI6 IGIP IGSF21 IGSF22 ILK IMP3 IMPDH2 INPP5J INTS1 ITPA ITPKA KAT8 KBTBD4 KCNF1 KCNG2 KCNK2 KCNQ2 KHDC3L KIAA1143 KIFC2 KLF3 KLHDC3 KLHL26 LAGE3 LAMA5 LAMTOR4 LARP4 LIN37 LRRC45 LRRC73 LSM1 LSM2 LSM6 LTBP3 LY6H LYRM2 MACROD2 MAGEH1 MAN1C1 MAP1LC3A MAP3K2 MAPK13 MAPK7 MCM3AP MCOLN1 MCTS1 MDH2 MEA1 MESP1 MESP2 MFNG MGRN1 MIOS MIOX MKLN1 MLPH MMP23B MOGS MPC2 MRPL11 MRPL17 MRPL21 MRPL24 MRPL33 MRPL34 MRPL40 MRPL9 MRPS11 MRPS12 MRPS18C MRPS21 MRPS22 MRPS25 MRPS34 MRTO4 MSL1 MT3 MTA3 MVB12A NAA38 NBAS NCBP2 NDUFA2 NDUFAF3 NDUFAF8 NDUFB10 NDUFB11 NDUFB2 NDUFB9 NDUFS5 NDUFS6 NDUFV2 NGRN NICOL1 NIT2 NKIRAS1 NLRC3 NME1-NME2 NOCT NOP2 NOP56 NPDC1 NPRL2 NPY5R NTHL1 NTMT1 NUCB2 NUDT18 NXF1 OGFOD1 OXLD1 P4HB P4HTM PACS1 PAEP PAFAH1B3 PALM PC PCP4 PDCD11 PEX39 PFDN2 PFKFB2 PGBDF PGP PHEX PHKA2 PHRF1 PIERCE2 PIGL PIN1 PISD PKP3 PLEKHA7 PNPLA3 POLR1C POLR2H POLR2I POLR3H POMP POP5 POU5F1 PPIB PPP1R7 PPP2CB PPP2R1A PRDX2 PRKD1 PRMT1 PRPF8 PRR14 PRR19 PRRC2A PRX PSMA5 PSMA7 PSMB3 PSMB4 PSMB7 PSMC1 PSMC2 PSMC5 PSMD4 PSME3 PTCH2 PTS PUF60 RAB24 RAB33A RAB34 RABAC1 RAC3 RANBP1 RANBP3 RBIS RBM8A REX1BD RFC3 RFESD RGS12 RHBDL1 RIIAD1 RIMOC1 RNF208 RNF212 ROBO3 ROM1 ROMO1 RPAIN RPS19 RPS6KB2 RRM2B RRS1 RSPH3 RTKN S100A3 SACK1F SAFB SCAMP3 SCYL1 SDK1 SELENOM SELPLG SERPINI1 SEZ6L2 SF3B6 SH2B2 SHISA6 SIRPB2 SLC17A4 SLC26A1 SLC2A13 SLC35G2 SLC4A3 SLIRP SMIM8 SNAI1 SNAPC4 SNX17 SOD1 SOHLH1 SORBS3 SPCS1 SPMIP8 SPRYD3 SPTAN1 SREBF1 SRP14 SRP68 SSH2 STAP2 STUB1 SUGP1 TAB3 TAF10 TBC1D17 TBCB TCEAL2 TCEANC2 TCP1 TESK1 TEX264 TEX30 TGM1 THAP7 TIMM10 TIMM13 TIMM8B TIMMDC1 TLR7 TM7SF2 TMC7 TMEM106A TMEM126B TMEM132A TMEM141 TMEM202 TMEM223 TMEM38B TMEM69 TMEM70 TMEM74B TMIGD1 TMSB4X TMUB1 TMX2 TOR2A TPGS1 TPI1 TPRG1 TPRG1L TRAF7 TRAP1 TRAPPC2L TRIM26 TRIM28 TRIM8 TRUB2 TSLIG3C TSR1 TSR3 TSTD1 TXNDC12 TXNL4A UBB UBL5 UCKL1 UFD1 UQCC2 UQCC3 UQCC4 UQCC6 UQCRQ USP4 UTF1 UTP4 VARS1 VCP VPS28 VPS51 VWA5B2 WDR13 WDR18 WDSUB1 WNT6 WNT7B WNT9A WWC2 YTHDC2 ZBP1 ZMAT5 ZNF214 ZNF235 ZNF256 ZNF335 ZNF394 ZNF593 ZNF687 ZUP1 ZW10

Column: media-1.xlsx-TableS8_-_TableS8_Gene_module_l-Unnamed_49
Caption: From 11 marmosets (**TableS1**)
Genes (637): ABCA2 ABHD17B ABHD17C ABHD5 ABTB2 ACP6 ACSS1 ADAM19 ADAM9 ADAMTS4 ADD3 ADGRA3 ADGRG1 ADGRG6 ADH7 ADIPOR1 ADIPOR2 AGFG2 AGT AHNAK ALDH1A1 ALDH1A3 AMOT ANGPT2 ANGPTL1 ANKRD40 ANLN ANO10 ANO6 ANOS1 ANTXR1 ANXA1 ANXA2 APBB1 APC2 APIP APLP1 AQP1 AQP4 ARHGAP21 ARHGAP5 ARHGEF1 ARHGEF10 ARHGEF26 ARID5B ARL6IP6 ATF3 ATP1A4 BAMBI BCAN BCAS1 BCL6 BDH2 BGN BMP7 BMPR1B BOC BOP1 BTD BTG3 C11orf24 C16orf89 C1GALT1 C1QL1 C1orf198 C2orf72 CA14 CA2 CABLES1 CACNG4 CADM4 CAGE1 CARNS1 CAV1 CAV2 CAVIN3 CCDC190 CCDC197 CCDC80 CCN1 CCN2 CCN6 CCNY CD109 CD276 CDC42EP1 CDH19 CDH2 CDH20 CDKN1A CEP170 CERS2 CHAC1 CHI3L1 CHL1 CHPT1 CHRDL1 CHST10 CITED1 CKAP4 CKB CLASP2 CLDND1 CLIP4 CLRN1 CNTFR CNTN1 COG2 COL8A1 CPE CPEB2 CREB3L1 CRTAC1 CRYAB CSAD CSPG5 CTHRC1 CTNND2 CTTNBP2NL CXADR CXCL14 CYP2J2 DAG1 DBT DBX2 DCAKD DCLK1 DDAH1 DDAH2 DENND2A DENND5A DGLUCY DHCR24 DHCR7 DHX57 DIPK1C DKK1 DLG5 DNAJB9 DOCK5 DPT DPYSL2 DTNA DUSP1 DUSP10 DUSP5 EDIL3 EDNRB EFCAB14 EFEMP1 EFEMP2 EFHD1 EGR1 EGR2 EHD1 EIF3B ELK3 EMP1 EMP3 EMX2 ENPP4 ENPP5 ENTREP1 EPDR1 EPHB1 EPHX1 ERBB2 ERRFI1 ETV4 EVA1A EYA2 F2R F3 FABP5 FADS2 FADS3 FAM110C FAM167A FAM171A1 FAM181B FAM222A FARP1 FGF1 FGFR2 FHL1 FHL3 FLNA FMN2 FMNL2 FNBP1 FNTA FOLH1 FOS FOSB FRMPD3 FRYL FRZB FSCN1 FSCN2 FST FTSJ1 GADD45A GADD45B GAL3ST1 GALNT15 GALNT16 GAP43 GATM GBGT1 GDNF GFAP GGT5 GIPC1 GLIS3 GOLGA7 GOLIM4 GPAM GPBP1L1 GPC1 GPC4 GPM6A GPM6B GPR143 GPR37L1 GPRC5B GPRC5C GPT2 GRM3 GSTM3 GSX2 GZMB H1-2 HACD1 HAS1 HBEGF HDAC11 HEBP1 HENMT1 HEPACAM HEPH HES1 HES2 HES7 HEY2 HEYL HHATL HMGCS1 HSD11B1 HSD17B2 HSPA9 HSPB8 HTATIP2 HTRA1 HYAL3 HYCC1 ID1 ID3 IFRD1 IGFBP3 IGFBP5 IGFBP6 IL17B IL1RAP IL33 IL33R INHBA INHBB INSC INSR IPO13 IRAK2 ISCU ISG20 ITGA3 ITGA5 ITGAV ITGB1 ITM2C IVNS1ABP JAM3 KCNIP3 KDELR3 KLF15 KLF6 KLHL4 KLHL42 KLK13 KLK8 KYAT3 LAMC1 LAMP2 LANCL1 LAP3 LBH LCAT LDLRAD3 LFNG LGI3 LGI4 LGR4 LHX2 LIPE LIPG LIPH LIX1 LMAN1 LMNA LMOD1 LOXL1 LPAR1 LPAR3 LRRC2 LUZP2 LZTS2 MAFF MAG MAGT1 MAOA MAP2K3 MAP3K5 MAP7 MAP7D1 MAPKAPK3 MASP1 MAST2 MAT2A MBD2 MBNL2 MBP MCUR1 MDGA1 MEGF10 MFSD2A MGLL MIDN MLC1 MMP28 MMRN1 MOG MOXD1 MRPS6 MSI1 MSMO1 MTHFD1L MTMR10 MTUS1 MVD MXRA5 MYBPC1 MYBPHL MYC MYO10 MYOC NADK2 NAV2 NCAM1 NCAN NCKAP5L NDE1 NDP NEO1 NES NIPAL4 NKX2-2 NKX6-2 NLGN3 NLRC5 NMRAL1 NNT NOAZFP NOVA1 NPTX2 NQO1 NR2E1 NRCAM NTN1 NTRK2 NTRK3 NUDT22 OCIAD2 OPTN OSGIN2 OXTR P3H2 P3H3 P3H4 PACC1 PAFAH1B2 PAMR1 PARP3 PARVA PATL1 PCBP4 PCDH1 PCDHGA4 PCOLCE2 PDE6G PDGFA PDGFC PDGFRA PDLIM2 PDLIM4 PDLIM5 PDLIM7 PEMT PERP PEX11G PFKFB3 PGM1 PGM3 PHF13 PICALM PIEZO1 PIGT PIP4K2A PLA2R1 PLAAT5 PLAU PLD1 PLEKHB1 PLIN3 PLK3 PLLP PLOD3 PLP1 PLPBP PLXNB1 PLXNB3 PMP22 PODN POLR1E PON2 PON3 PPARD PPFIBP1 PPP1R14A PPP2R2A PPP2R5A PRIMA1 PROS1 PRR5L PSD2 PTCH1 PTP4A1 PTP4A2 PTP4A3 PTPRZ1 PXYLP1 PYCR1 PYGM QDPR QKI RAPGEF5 RARRES2 RAVER2 RCAN2 RCN2 RDX REEP3 RELN RERG RFTN2 RFX4 RGCC RGR RHOV RNASE4 RNF146 ROBO1 RPS6KA2 S100A14 S100A16 S100A6 SALL2 SAMD4A SAPCD1 SARDH SASH1 SAXO5 SCAMP2 SCARA3 SCD5 SCG3 SCN7A SDC2 SDC3 SDR42E1 SDS SEC11C SEC23B SECISBP2L SEL1L3 SEPTIN7 SEPTIN8 SERINC5 SERPINB1 SERPINE1 SERPINE2 SERPING1 SERTAD1 SESN2 SFXN5 SGCE SGK1 SGK3 SH3GL3 SH3RF1 SHC3 SHISA4 SIDT2 SLAIN1 SLC12A2 SLC13A5 SLC15A2 SLC16A1 SLC1A4 SLC22A4 SLC25A27 SLC27A3 SLC30A6 SLC35E4 SLC38A3 SLC39A14 SLC41A1 SLC41A2 SLC44A1 SLC45A3 SLC4A4 SLC5A11 SLC66A3 SLCO4A1 SMAD1 SMARCA5 SMO SMOC1 SMOX SMYD3 SNAI2 SNTA1 SNX7 SOCS2 SORT1 SOX10 SOX9 SPAG9 SPARC SPART SPATA20 SPRED2 SPSB2 SRCIN1 SRI SRPX SRPX2 SRXN1 SSC5D SSPN ST18 ST3GAL4 ST8SIA5 STARD13 STK32A STK38L STOM STX4 STXBP3 SUCO SYNJ2 SYNPO2 SYPL1 SYT11 TAB1 TAB2 TACR3 TAPT1 TBL1X TECR TENT5B TF TFPI TGFA THBS1 THBS3 TIMP4 TMCC2 TMED10 TMEM144 TMEM182 TMEM184B TMEM205 TMEM43 TMEM47 TMEM53 TMEM98 TMPRSS3 TNC TNFAIP6 TP53I3 TP53INP2 TPM2 TPRN TRIB1 TRIM2 TRPC7 TSPAN12 TST TTLL11 TTYH1 TTYH2 TTYH3 TUBB2B TUBB4A TUBB6 TXNRD1 UGT8 UHRF1 UNC5B USP54 VANGL2 VCL VDR VWA1 WDR1 WIPF1 WLS WWTR1 XPNPEP1 YWHAQ ZBTB17 ZBTB47 ZCCHC24 ZDHHC2 ZEB1 ZFP36L1 ZNF207 ZNF3 ZNF780A

Column: media-1.xlsx-TableS8_-_TableS8_Gene_module_l-Unnamed_50
Caption: From 11 marmosets (**TableS1**)
Genes (588): A2M ABCA1 ABCA6 ABHD12 ABI3 ABRACL ACOD1 ACRBP ACSL5 ACVRL1 ADA ADAM28 ADISSP AEBP1 AKR1A1 ALDH9A1 ALOX5 ANKRD22 ANPEP AOC1 AP1S2 APBB1IP APOE ARHGAP15 ARHGAP27 ARHGAP4 ARHGAP45 ARHGDIB ARPC5 ARRB2 ARRDC2 ARSI ASAH1 ASIC5 ATG3 ATP13A3 ATP6V1F ATP7A B4GALNT3 B4GALT1 BACH1 BAK1 BATF BATF3 BCAR3 BCL2L11 BCL2L12 BIN2 BIRC3 BLM BLNK BMF BMP1 BNIPL BTK C1QA C1QB C1QL2 C1RL C1orf162 C3 CADM1 CALB2 CALCA CALHM6 CAMP CAPG CAPZB CASP10 CASP4 CASP7 CBR3 CCDC88B CCL17 CCL2 CCL20 CCL21 CCN5 CCPG1 CD14 CD1B CD1C CD2 CD200R1L CD244 CD247 CD274 CD302 CD36 CD37 CD3D CD3E CD3G CD40 CD53 CD5L CD74 CD84 CD86 CD9 CDH10 CDH6 CEBPE CFP CGA CH25H CHADL CHCHD7 CHST12 CHST15 CIB2 CIITA CISH CLEC12A CLEC2B CLEC4A CLEC6A CMTM7 COLEC12 CORO1A CORO1C COTL1 CPVL CPZ CRYBG2 CSF1R CSK CTSA CTSB CTSC CTSH CTSK CTSL CTSW CTSZ CUL1 CX3CR1 CXCL11 CXCL9 CXCR4 CYB5R1 CYBA CYBB CYP19A1 CYP1B1 CYSLTR1 CYTIP DAGLB DDB1 DDX60 DECR1 DEGS1 DENND2D DHRS3 DHRS9 DHX34 DHX58 DNASE1L1 DOK1 DPEP2 DPEP3 DPP4 DUSP23 ECI2 EIF4EBP3 ELAPOR1 ELF1 EN1 EPHB3 EPOR ERAP1 ERGIC1 ETV7 F11R F13A1 FABP4 FABP7 FAH FAM20C FAM78A FBP1 FBXW2 FGD3 FGL2 FLI1 FLT3LG FMNL1 FN1 FOLR2 FRG1 FUCA1 FUCA2 FXYD1 FYRD1 GABARAPL2 GALM GAS2L3 GBP1 GBP4 GBP5 GCH1 GCLC GGA2 GIMAP4 GKN1 GLB1 GLDN GMFG GNA15 GNB4 GNGT2 GNPDA1 GPNMB GPR176 GRAP2 GRIK5 GSAP GSDMD GYPC HAUS3 HCK HHEX HK2 HLA-DMA HLA-DPA1 HLA-DQA2 HLA-DRB5 HLA-E HLX HOPX HOXC4 HPRT1 HS3ST6 HSD17B11 HSH2D HVCN1 IDO1 IFI35 IFIH1 IFITM1 IFNGR1 IFNGR2 IGF1 IGFBP2 IGSF1 IKZF1 IL13RA1 IL15 IL15RA IL1B IL27 IL2RA IL2RG IL4I1 IL7R INCENP INKA1 INPP5D IQGAP2 IRAK1 IRAK4 IRF2 IRF7 IRF8 ISG15 ISOC2 ITGAM ITGAX ITGB5 JAK3 JAML KCNG1 KCNMA1 KCNMB1 KIF17 KIF9 KLF4 KLHL6 KLK6 KLRK1 LAG3 LAMB2 LAPTM5 LAYN LBR LCP1 LGALS1 LHFPL2 LIPA LMO2 LPXN LRP10 LRRFIP1 LRRK1 LRRK2 LSP1 LTB LTBR LTC4S LY6E LY9 LYN LYPLA2 LYST LYZ MANBA MAP4K1 MAPKAPK2 MARCKS MBNL1 MCTP2 MDP1 MED18 MERTK MKNK2 MMEL1 MMP1 MMP12 MMP2 MMP7 MMP8 MMP9 MOB1A MPEG1 MR1 MRC1 MRC2 MRPL10 MS4A7 MSN MSR1 MTMR11 MTMR14 MVP MX1 MX2 MXD4 MYO18B MYO1F MYO1G NAAA NAGK NAMPT NCF1 NCF4 NCR1 NDUFA9 NECAB2 NECAP2 NFE2 NFKBIZ NIBAN1 NIPAL1 NKG7 NLRP12 NLRX1 NOD2 NPC2 NPL NQO2 NR1H3 NRP2 NSL1 NUDT8 OAF OAS1 OAS2 OASL OLR1 ORAI3 OS9 OSBPL11 OSTM1 P2RY13 PALD1 PAM PANX3 PARP11 PARP12 PARP9 PARVG PAX8 PDXK PEBP4 PEPD PGM2 PIK3AP1 PIK3CD PIK3CG PIK3R5 PIM1 PLA2G7 PLAC8 PLCB2 PLCD1 PLEK PLEKHA4 PLEKHO1 PLSCR1 PLXNC1 PM20D2 PPA1 PPARG PPT1 PRDM1 PRF1 PRPSAP2 PSMB9 PTGER2 PTGER4 PTPN2 PTPN6 PTPRC PTPRJ PTX3 QPCT RAB11FIP1 RAB31 RAB32 RAC2 RAMP2 RARRES1 RARS1 RASGRP3 RASSF3 RBP7 RBPJ RCC2 RELL1 RENBP RETSAT RFX5 RGS1 RGS10 RGS18 RGSL1 RHBDF1 RHBDF2 RHOBTB2 RIGI RIT1 RMDN3 RNF130 RNF19B RP2 RPIA RPN2 RPRD2 RPS6KA1 RRAGD RREB1 RSAD2 RSPO1 RUNX1 RXFP2 S100A1 S100A10 S100A12 S100A4 SALL1 SAMSN1 SAP25 SAT1 SCARB1 SCPEP1 SDSL SELL SEMA3C SEMA4A SERPINA1 SERPINA11 SERPINB9 SERPINH1 SGPL1 SGPP1 SHISA3 SHMT2 SIGIRR SIPA1 SLA SLAMF7 SLAMF8 SLC11A1 SLC13A2 SLC15A1 SLC25A29 SLC29A3 SLC2A5 SLC35B2 SLC37A2 SLC38A5 SLC39A11 SLC39A8 SLC46A3 SLC4A7 SLCO2B1 SMAP2 SMARCC1 SMS SNX20 SORL1 SPHK1 SPINT1 SPMIP1 SQSTM1 SSR1 ST20-MTHFS ST6GAL1 ST8SIA4 STAB1 STAT1 STAT5A STEAP4 STK10 STK26 STX3 STX7 STXBP2 SUCLG2 SULF2 SUMF1 SUSD3 SWAP70 SYK SYN1 SYNGR1 TACR2 TAL1 TANK TAP1 TAPBPL TBC1D1 TBX21 TBXAS1 TCIRG1 TGFB2 TGFBI TGFBR2 THBS2 TIGIT TIMP1 TIMP2 TIPE2 TIPE3 TLE3 TLR3 TLR4 TM6SF1 TMED3 TMEM114 TMEM165 TMEM51 TMIGD3 TMOD4 TNFAIP3 TNFRSF1B TNFSF8 TNIP1 TOR3A TP53INP1 TPCN2 TRAF3IP3 TRDMT1 TREM2 TRMT1 TRO TSEN34 TSPAN4 TSPO TTC7A TWF2 TYMP UBA7 UBE2J1 UBTD1 UNC93B1 UPP1 VAMP5 VAV1 VIPR1 VSIG10 VSIG2 VSTM1 VTN WDFY4 ZC3H12D ZFAND6 ZFYVE26

Column: media-1.xlsx-TableS8_-_TableS8_Gene_module_l-Unnamed_51
Caption: From 11 marmosets (**TableS1**)
Genes (571): AAAS AASDHPPT ABCA7 ABCC4 ABCC8 ABLIM1 ACADVL ACBD3 ACVR1C ADGRF5 ADORA2B AFG1L AFG3L2 AKT1 ALG14 AMACR AMER1 AMIGO2 ANGEL2 ANKRD17 ANKRD50 ANKRD62 AP1G1 AP4B1 AP4M1 APH1A ARB2A ARGLU1 ARHGAP25 ARID1B ARL14EP ARMC8 ASCC3 ASF1A ASMTL ATE1 ATG5 ATP2C2 ATP7B ATPAF2 BAG3 BBS2 BBS5 BCL2L15 BCL9 BCOR BCORL1 BDP1 BLZF1 BMP5 BMPER BNC2 BNIP1 BRD10 BRD7 BRINP3 BRPF3 BSN BTBD16 C1GALT1C1 C1orf50 C2orf76 CALCOCO1 CAMKK2 CAMLG CAPNS1 CARNMT1 CATSPER2 CCDC112 CCDC15 CCDC152 CCDC183 CCNI CCNL1 CCR2 CD163L1 CDC23 CDC45 CDH11 CDK9 CEBPZOS CEND1 CENPK CEP70 CERS3 CERS5 CFAP54 CHD6 CHLSN CHSY1 CIART CIMIP2B CIZ1 CLIP1 CLK2 COA5 COL5A3 COL9A2 CORIN COX10 COX19 CPD CPQ CPSF4 CRB1 CRKL CRTC2 CRY1 CSNK1G1 CSNK2A2 CSRP1 CTDP1 CTNNBL1 CTSS CUL4A CYTH3 D2HGDH DCX DDHD1 DDX42 DDX46 DDX50 DDX51 DDX60L DELE1 DERL1 DESI2 DGKZ DHX16 DMAC2 DNAJB14 DNAJB5 DNHD1 DPY19L4 DPYSL4 DROSHA DSCAML1 DUOX1 DUSP16 DUSP6 EBPL ECD ECHDC2 EED ELAC2 ELAVL3 ELFN2 ELP3 ELP5 EMC8 ENOX2 EPCIP EPG5 EPM2A ERI2 ERMARD ESPL1 EVA1C EXD3 EXOC7 EXOSC8 EZH1 F2 FAF2 FAM120B FAM216A FAM219A FAM76A FANCF FANCL FBRSL1 FBXL14 FBXO31 FGF9 FHOD1 FLVCR1 FMO2 FNBP1L FPGT FUBP3 FXN FZR1 GANAB GAPVD1 GCA GCFC2 GCN1 GID8 GINM1 GLI3 GLRA2 GOLGA5 GOLGA7B GOLM2 GOLPH3 GOSR1 GPD1 GPR137 GRB14 GRHPR GRXCR2 GSE1 GSKIP GTF2H5 GVQW3 H2AC7 HAS3 HAT1 HBP1 HCLS1 HCRTR1 HDAC9 HECA HGH1 HM13 HNRNPF HNRNPH3 HPN HSPA4 ICA1L IDH2 IFT140 IGSF3 IKZF5 ILF3 IMPA1 IMPACT IMPG1 INHA INPP4B INTS6L JAGN1 KDM4C KDM5C KGD4 KHDC4 KIAA2013 KPNA3 LAMC3 LDAH LENG8 LEO1 LMNTD1 LRBA LRP2BP LRRC41 LRRC43 LRRC4C LTA4H LYSMD3 MAEL MAN2A1 MAP3K12 MARK2 MAU2 MBD1 MBD5 MBIP MCM5 MECOM MED6 MED7 MEGF11 MFAP3 MFHAS1 MMP19 MNAT1 MORN2 MOSPD3 MPDZ MRNIP MRPL12 MRPL2 MRPL22 MRPL39 MRPL58 MSANTD3-TMEFF1 MSH6 MSRA MSTO1 MTBP MTG2 MTMR4 MTX1 MUS81 MYO7A NAA16 NAA35 NACAD NAE1 NAF1 NAIF1 NANOS3 NAXE NDUFAF2 NECTIN2 NEK9 NELFA NFKBIB NID2 NIM1K NIPSNAP1 NME3 NME8 NNAT NOL11 NOP58 NOPCHAP1 NOVA2 NOX4 NR1D1 NRBP1 NRK NSMCE2 NUDCD2 NUP210L NUP62CL NVL NXPH1 ORC4 OTUD6B OXSM PAAF1 PAF1 PAH PAIP1 PAK5 PARP8 PCDH10 PCIF1 PCYT1B PDE12 PDIA2 PDS5A PDZD4 PELI2 PGAM5 PHF10 PHKA1 PHLPP2 PICK1 PIGH PIGV PIP4P2 PITPNM1 PJVK PLAA PLEKHA5 PLEKHG3 PLXND1 PNPLA4 POLE POLN POLQ POP4 PPIP5K2 PPM1H PPP2R3C PPP2R5C PRDM2 PRELID1 PRMT2 PRPF40A PSD PSMC4 PSMD1 PSTK PTK2 PTPN12 PTPN23 PURG PXDC1 QNG1 QSER1 R3HDM2 RAB25 RAB28 RAB36 RABL6 RALA RALGPS1 RAP1GAP RAPSN RBM39 RBSN RBX1 RCHY1 RDH14 RECK RECQL4 RELCH REXO2 RHOBTB3 RIC1 RIOK1 RMC1 RNF157 RNF185 RNF44 RNFT1 RNPEP RP9 RPF2 RPGR RPTOR RRP36 RSBN1 RSRC2 RSRP1 RTF1 RTN4RL1 RUNDC3B RWDD2A RXYLT1 SAMTOR SANBR SCARB2 SCFD1 SCNM1 SDF2 SEC16B SEC22C SEC63 SELENOF SENP5 SERAC1 SETD7 SF3B1 SH2D3C SH3YL1 SHANK1 SHOC2 SLC12A4 SLC25A13 SLC25A28 SLC39A2 SLC39A4 SLC46A1 SLC5A4 SLC9A9 SLU7 SMAD4 SMAD7 SMC1A SMPD1 SNX22 SNX25 SNX9 SPATA6 SPMIP4 SPOPL SRP54 SRRT SRSF6 SSH3 STAT5B STK11 SUV39H2 SUZ12 SVIP SVOP SWT1 SYCE3 SYNGAP1 SYTL4 TAF1B TAF4 TAF4B TAF7 TARBP1 TBC1D22B TBC1D23 TBC1D2B TBC1D31 TBP TBR1 TERF1 TEX2 TFB2M TGS1 TIAL1 TJP3 TKFC TM9SF4 TMC5 TMCO6 TMEM109 TMEM131 TMEM176A TMEM185B TMEM68 TMF1 TMTC4 TMUB2 TNFRSF6B TNRC6A TOGARAM1 TOPAZ1 TOR1B TP53BP2 TRAF6 TRIB2 TRIM39 TRIT1 TSLIG3A TSNARE1 TTC14 TTC32 TUBGCP2 TVP23C TXNDC15 UBAP1 UBE2D1 UBOX5 UBTF UFSP2 UNC45B URB2 USP3 VAMP7 VKORC1 VPS13D VRK2 VWCE WASHC4 WDR20 WDR33 WDR35 WDR83 WNT7A XAGE3 XPC XPO6 XRCC1 YAF2 YARS2 YIPF4 YJU2B YTHDC1 ZACN ZBED5 ZBED8L ZBTB35 ZC3H4 ZC3H7A ZCRB1 ZDHHC21 ZDHHC22 ZFP28 ZFP69 ZFPL1 ZFYVE21 ZMYM6 ZMYND8 ZNF251 ZNF311 ZNF32 ZNF341 ZNF347 ZNF398 ZNF428 ZNF527 ZNF549 ZNF606 ZNF614 ZNF652 ZNF653 ZNF658 ZNF780B ZNHIT2 ZSWIM3

Column: media-1.xlsx-TableS8_-_TableS8_Gene_module_l-Unnamed_52
Caption: From 11 marmosets (**TableS1**)
Genes (520): AADAT AANAT ABCB10 ABITRAM ACACB ACAP1 ACMSD ACSS2 ACTMAP ACTR6 ADAM18 ADAM8 ADAMTS12 ADAMTS18 ADAP2 ADGRA2 AFAP1 ALAD ALDH7A1 ANGEL1 ANKK1 ANKRD55 ANKRD66 ANXA4 ANXA6 AP4E1 APLF AR ARHGAP31 ARK2C ARMC12 ARNT ARRDC1 ASAP1 ASB5 ATP10B ATRIP ATXN2L AVPR2 B4GALT5 BCAT1 BCL2L13 BDKRB1 BEST3 BEX4 BGLAP BIRC2 BLMH BNIP3L BPIFB4 BRAP BRD4 BRD8 BRI3BP C1orf115 C2CD3 C2orf42 C4orf33 CAAP1 CABLES2 CACNG7 CAMTA2 CAPN2 CAPN3 CAPN9 CATSPERE CAV3 CBFA2T2 CCDC126 CCDC138 CCDC146 CCDC167 CCDC175 CCDC30 CCDC57 CCDC69 CCDC91 CCL27 CCNG1 CD300A CD83 CDH8 CDKN1C CENPB CEP83 CFAP141 CFAP73 CIMAP3 CKAP5 CLCN5 CLCN7 CLNK CNP COG3 COL11A1 COL12A1 COL5A2 COQ8B COX11 CPED1 CPSF3 CPT2 CREB1 CRYZL1 CSF2RB CST7 CTLA4 CTNNBIP1 CYP3A4 DAB2IP DBR1 DCAF17 DCP1A DCTN4 DENND11 DENND6A DGKK DHODH DNAJC17 DOP1B DPH5 DPH6 DPYSL3 DYRK2 DZIP3 EFCAB12 EGFLAM EIF4G2 ELMO3 EMC2 EMCN EPB41L4A ERCC6L2 ERICH6 ERMN EXOSC3 EXOSC9 FADS1 FAM133A FAM161A FAM168B FAM193B FAM229B FAM32A FAM50B FANCM FBN2 FBXO17 FBXO33 FBXO4 FBXO7 FBXW8 FGF2 FKBP6 FLYWCH1 FMR1 FNDC1 FNIP1 FRMD6 FZD9 GAB2 GAR1 GATAD1 GDPD4 GGCX GGH GLO1 GNA13 GPATCH4 GPR132 GPR19 GPSM1 GRHL2 GRID1 GRM6 GRTP1 GSR GTF2F1 GXYLT1 H2BC18 HARBI1 HAVCR2 HBS1L HDDC2 HDHD3 HELQ HIF1AN HIVEP3 HLCS HMBOX1 HMG20B HMGCR HMGCS2 HTR1E HUS1 HYAL1 HYKK IDH3A IGDCC3 IKZF2 IL17RC IL1A IL20RB IL4R ING5 INPP5B INTS7 IPMK IRAK1BP1 IRAK3 IRS2 ITCH ITGB3BP ITPKB ITPRIPL1 JMJD4 KCNH8 KCTD15 KCTD2 KCTD20 KDM1A KDM8 KDSR KIAA1328 KIAA1549 KIFBP KLF13 KLHL28 KMT5A KNTC1 KPNA1 KPNA6 KRAS LACTB LCLAT1 LEMD3 LIG3 LIPT2 LMLN LMTK3 LOX LRCH1 LRP6 LRRC8C LRRCC1 LSM14A LSM4 LTN1 LXN LZTR1 MACO1 MAD1L1 MAGIX MAGOHB MAK16 MAP3K7 MAPK3 MBLAC2 MDN1 MED23 MED8 MEF2B MEGF9 MEIS1 MEPCE METAP1D METTL1 METTL18 MFSD11 MFSD12 MFSD8 MGARP MICU2 MINDY2 MIPEP MLF2 MLLT6 MOCS2 MPZL3 MROH2B MRPS31 MSLN MTIF2 MTMR2 MTMR7 MTPAP MYOD1 MYOZ2 NAPEPLD NCOA6 NCR3 NDOR1 NDRG4 NDUFAF6 NECAP1 NFE2L3 NHERF1 NIT1 NONO NRSN1 NSUN4 NSUN6 NT5DC3 NUBPL NUCB1 NUP214 NUP42 OLA1 OMA1 OSBPL9 OSGEP PADI2 PANX1 PARD6B PARP16 PAX2 PCF11 PCGF2 PCGF6 PCYOX1 PDAP1 PDCD7 PEX14 PHF12 PHF14 PHTF2 PIGQ PIK3CA PKIB PLCXD3 PML PNMA1 POLDIP3 POLR3B POLR3D POMT1 PPFIA3 PPFIBP2 PPP4R3A PRC1 PRKAR2A PRPF38A PRRC2C PRRT3 PRRX2 PSPC1 PTBP3 PURA QTMAN RAB11FIP2 RAB35 RARG RCAN1 RCAN3 RICTOR RIN2 RLF RNF123 RNF175 RNF187 RNF25 RNPC3 RPAP3 RPL3L RPUSD2 RPUSD3 RPUSD4 S1PR4 SACK1G SAG SARAF SARM1 SART3 SCAF8 SCGN SCN1B SCNN1B SCRN1 SCYL3 SEC13 SEC16A SEC22A SENP2 SETD4 SETX SGMS2 SHC4 SHLD2 SHPRH SIN3B SLC12A9 SLC24A4 SLC31A1 SLC31A2 SLC35F4 SLC35F5 SLC44A3 SLC68A1 SLC8A3 SLCO3A1 SLX4IP SMAP1 SNAPC3 SNX11 SNX12 SNX18 SORCS2 SOX18 SP3 SPESP1 SPTLC3 SRD5A1 SSRP1 ST3GAL3 ST7L STEAP3 STX18 STX2 STX5 STYXL1 SUN2 SUPT16H SURF4 SVOPL SYCP2L SYNE4 TAF5 TBC1D15 TBC1D32 TBCEL TBK1 TCFL5 TEK TEKT4 TENT4A THG1L THNSL2 TIA1 TIMD4 TIPIN TJAP1 TMED2 TMEM102 TMEM120B TMEM131L TMEM132B TMEM14A TMEM161B TMEM183A TMEM201 TMEM240 TMEM260 TMEM63A TMEM97 TNR TOP1 TOP3B TOPORS TPPP2 TRADD TRAPPC6B TRMT13 TRMT2B TRMT6 TRPC5 TSTD3P TTC39A TYW5 UBAP2L UBE2E2 UBE3A UCK1 UCK2 UIMC1 USP13 USP28 USP36 USP45 UTS2B VCPIP1 VOPP1 VPS35L VWA2 WASF2 WDFY1 WDR31 WDR53 WDR73 WIPF2 WIZ XPA XPR1 ZBTB10 ZBTB16 ZC3H11A ZC3H3 ZC3HAV1 ZCCHC9 ZFC3H1 ZFX ZFYVE28 ZKSCAN2 ZMAT1 ZNF155 ZNF16 ZNF232 ZNF236 ZNF282 ZNF292 ZNF37A ZNF41 ZNF420 ZNF454 ZNF555 ZNF688 ZNF704 ZNF766 ZNF79 ZNF790 ZNRF2

Column: media-1.xlsx-TableS8_-_TableS8_Gene_module_l-Unnamed_53
Caption: From 11 marmosets (**TableS1**)
Genes (358): A1BG ACAA2 ACO2 ACP5 ADAMTSL5 ADGRD1 ADGRE3 AGA AIF1 AIM2 AKIRIN2 ALDH1B1 AMDHD2 ANXA2R APBA3 APOA2 APRT AQP6 ARPC2 ARPC3 ARRDC3 ATF4 ATG12 ATP6AP1 ATP6V1G1 B2M BAX BCL2A1 BRI3 BTF3 C15orf61 C1QC C1orf53 C1orf54 C8orf89 CARD16 CCDC102A CCDC106 CCDC32 CD163 CD164 CD180 CD200R1 CD300H CD33 CD44 CD52 CD6 CD63 CD68 CD82 CD99 CDK12 CEP20 CEP63 CFAP95 CHIT1 CKLF CLEC11A CLEC4E CLEC7A CLYBL CNIH4 CNTNAP2 COMMD3 COMMD6 COMTD1 COX6A2 CP CPN2 CREG1 CSF3R CSKMT CSNK2B CST9 CTBS CTSD CTXND2 CUX2 CWC15 CYP27A1 CYTH1 DCAF13 DENND1C DHX40 DNASE2B DOCK11 DST DYDC2 EEF1G EEF2 EFCAB3 EFHC1 EIF1 EIF2A EIF3D EIF3G EIF3H EIF3K EIF3M EIF4A1 EML4 ENTPD1 EXPH5 F8 FANCB FAU FBL FCGRT FCMR FCRLB FERMT3 FGD2 FIGLA FSTL5 FTL GADD45G GAL GATA6 GDF10 GDF15 GIGYF2 GLIPR1 GNG8 GPAT2 GPR84 GRAMD1A GUSB HACD4 HADHB HAUS6 HCST HEXB HLA-DOA HLA-DQA1 HOMER3 HSD17B14 HSD17B8 HYOU1 IDI1 IFI30 IFT25 IL18 IL1R2 IPO8 IQCH IQCK ITIH6 JARID2 KANK4 KCNAB2 KCNG4 KCP KDELR2 KIF15 KLK1 KMO KYNU LAMTOR2 LCMT1 LGALS3 LGR5 LHX4 LILRA4 LLPH LST1 LY96 MAGOH MARCO MASP2 MAZ METRNL MFF MGAT1 MGP MGST1 MKNK1 MRPL32 MRPL41 MRPL44 MRPL52 MRPL53 MRPS15 MTIF3 MYOF NAA50 NDUFAF4 NDUFV3 NENF NEU1 NFIA NMI NOP53 OARD1 OAZ1 OCSTAMP OSER1 PAPLN PAQR7 PDGFB PDK4 PET100 PFKFB4 PI3 PIGBOS1 PIGP PIGX PIK3IP1 PKD2L1 PLAAT3 PLBD1 PLTP PRAM1 PRDX1 PRDX6 PRICKLE3 PSENEN PSME1 PSPN PTGR1 PTPN4 PTRH2 PYCARD PYGL RABGAP1L RAC1 RANBP17 RBBP9 RBP4 RER1 RETN RILP RING1 RIT2 RNF113A RNF8 RPGRIP1 RPL10A RPL11 RPL17 RPL18A RPL23 RPL24 RPL27 RPL28 RPL31 RPL35 RPL35A RPL36AL RPL38 RPL8 RPL9 RPLP0 RPLP1 RPLP2 RPS11 RPS13 RPS15 RPS15A RPS16 RPS18 RPS21 RPS23 RPS25 RPS27L RPS28 RPS3 RPS5 RXRA S100A13 S100A8 S100A9 S100Z SAP18 SAT2 SCGB3A1 SCO1 SELENOH SERPINB10 SGCA SH3GLB1 SHKBP1 SIK2 SIVA1 SLC10A6 SLC15A3 SLC15A4 SLC16A8 SLC1A5 SLC38A12 SLC7A10 SMIM19 SNAPIN SNUPN SNX5 SPATA16 SPCS3 SPR SSBP1 SSR2 SSR4 STAG1 STT3A SYNGR2 SYNJ2BP TALDO1 TBC1D10A TDRD6 TGFB1 TLR2 TLR8 TMBIM6 TMEM176B TMEM208 TMEM220 TMEM243 TMEM248 TMEM258 TMEM50A TMEM59 TMEM60 TMEM91 TNFAIP2 TNFSF13 TNNI2 TNNT1 TNS3 TOMM20 TRAM1 TREM1 TREX1 TRIM13 TRIM50 TRIOBP TRMT44 TRPV2 TSHR TYROBP UBXN1 UCP2 UNC13D UNC5CL UNC93A USHBP1 USP48 UXT VPS50 VSIG4 WFDC2 XRCC5 XRN2 XXYLT1 ZFAND3 ZNF596 ZNF627 ZNF750 ZNHIT1 ZYX

Column: media-1.xlsx-TableS8_-_TableS8_Gene_module_l-Unnamed_54
Caption: From 11 marmosets (**TableS1**)
Genes (483): ABHD13 ABHD6 ABL2 ABR ACCS ACER2 ACER3 ACIN1 ADAM10 ADAM12 ADAMTS2 AFG2A AGAP1 AGFG1 AGMO AGO3 AGPAT4 AIG1 ALDH3A2 ALLC ALPK1 ALYREF ANK3 ANKH ANKHD1 ANKRD42 ANKRD44 ANXA5 AP5B1 APBA2 APBB2 ARAP1 ARAP2 ARCN1 ARFGEF3 ARHGAP17 ARHGAP42 ARIH1 ARNT2 ARRDC5 ATF6B ATG10 ATM ATP2B4 ATP6V0C ATXN7L1 AUTS2 BACE2 BBS10 BBX BCAP29 BCAS3 BEND6 BICRAL BLTP3B BMP2 BPNT2 BPTF BTBD10 C10orf90 C2CD5 CA13 CA5B CACNG8 CATSPER3 CCDC170 CD28 CD2AP CDC42BPA CDC50A CDK19 CDK8 CDON CECR2 CEP350 CEP85L CEP89 CETN3 CFAP263 CFAP74 CFDP1 CFTR CHCHD3 CHD5 CHD7 CHIC1 CHRNA1 CHUK CIP2A CLK4 CLMN CLPX CMYA5 CNEP1R1 CNKSR3 CNOT7 CNTLN COL24A1 COMMD1 COMMD10 COPG2 COPS4 CPA6 CPNE6 CREB5 CRYBG3 CTNNA3 CTPS2 CTSO CUL5 CWF19L1 CYP2U1 CYS1 CZIB DAAM1 DAAM2 DAPK2 DCTD DDX17 DENR DEPTOR DGKG DHX33 DIP2A DIP2B DIS3L2 DLG1 DLG2 DLGAP3 DNAJB12 DNAJC11 DNAJC3 DNM3 DOCK10 DOK3 DTWD2 DTX1 DTX3L EBF1 EEIG1 EFCAB11 EFNA5 ELAVL2 EMSY ENKUR ENOX1 ENPP2 ERCC6 EVI5 EXOC6B FA2H FAF1 FAM133B FAM13C FAM169A FARS2 FASTKD3 FBH1 FBXL13 FBXL20 FBXO10 FBXO11 FCHSD2 FHIP1A FLT4 FRMD4B FRMD5 FUT8 GAB1 GABPA GALK2 GARNL3 GART GAS7 GCAT GFM2 GNA12 GNE GNL2 GNRH1 GPATCH8 GPC6 GPHN GPR37 GRAMD1B GRIK2 GRIK3 GSG1 GSTM2 GUCY1A2 HEXD HIP1 HK1 HMCN1 HMGN4 HNRNPR HR HS6ST2 HSP90AA1 HSPG2 HTR2B IFT80 IL17RD IL1RAPL1 INPP1 INTS3 IQGAP1 IQGAP3 ITGA11 ITGB4 JHY JMJD1C KAT5 KAT6A KAZN KCNJ8 KCNS3 KCNV1 KHDRBS1 KIAA1671 KIAA1958 KIF13A KIF13B KIF1B KIF6 KLHL18 KLHL24 KMT2C KMT5B LATS1 LDAF1 LGALS4 LHFPL3 LHFPL6 LIPK LMNB2 LPGAT1 LRPPRC LRRC40 LRRC75A LUZP1 LYSET MAGI2 MAL MAN2B2 MAP1A MAP1B MAP4K4 MAP4K5 MAPK1 MAPK8 MARCHF3 MARK1 MCM8 MEGF8 METTL16 MITF MOBP MRPS10 MTERF2 MTHFSD MTMR12 MTSS1 MVK MYO6 MYSM1 NBEAL1 NCAM2 NCKAP5 NCOR1 NEDD4 NEMP2 NETO2 NFIX NHLRC2 NINJ2 NKAIN2 NLGN1 NLK NOXO1 NPAS3 NPC1 NR3C1 NTM NUCKS1 NUDT3 NUFIP1 OLFM2 OPRD1 ORC3 OTUD3 PANK2 PARD3 PARP14 PBXIP1 PCDH7 PCDH9 PDCD1LG2 PDE1C PDE4B PDE4D PEX5L PEX7 PGD PHACTR3 PHC1 PHF20L1 PHF21A PHLPP1 PHYHIPL PITPNB PJA2 PKP2 PLA2G15 PLA2G4A PLCL1 PLEKHH1 PLXNA2 PNKP POLA1 PPP2R2B PPP6C PREPL PRICKLE2 PRIMPOL PRKAA1 PRKCQ PTPRD PTPRE PTPRN2 PTPRR PTPRS RAB1A RAB29 RAB8B RALB RANBP10 REPS2 RGL1 RHBDL3 RIC3 RIF1 RILPL1 RNF144A RNF169 RNF220 RPA1 RTN4 RTRAF SAMD12 SAMHD1 SCAI SCG2 SCLT1 SDC1 SEC62 SEMA5A SESN1 SETD5 SFT2D1 SFXN4 SH3D19 SH3RF3 SHTN1 SIK3 SIN3A SIPA1L1 SIPA1L3 SIRAL2 SLC19A2 SLC24A2 SLC25A24 SLC25A26 SLC25A42 SLC26A4 SLC28A2 SLC38A7 SLC43A2 SLF2 SMCHD1 SNAP23 SNAPC1 SNX30 SON SORD SPOCK2 SPOCK3 SPRTN SPTBN2 SPTLC1 SPTLC2 SRPK2 SRRM4 ST6GALNAC3 ST8SIA1 STIM2 STK32C STK35 STRADA STRN3 STX17 SUPT3H SUSD6 TACC1 TAF1D TANC2 TANGO6 TBCA TCF12 TCF4 TEPSIN TET3 TFEB THUMPD2 TIGD5 TLCD4 TMC1 TMEM150C TMEM164 TMEM178B TMEM245 TMEM41B TMEM9B TMOD3 TMTC2 TMX3 TMX4 TNIK TOM1L1 TOP6BL TP53RK TPD52L2 TRIM44 TRPC4AP TRPM7 TRRAP TTC17 TTC19 TTC28 TTLL4 TUBGCP3 U2SURP UBE2Q2 UBE2Z UBTD2 UBXN4 UBXN7 UMAD1 UPF3A USP1 USP34 USP9X UTP20 UTP3 UVRAG VPS45 VPS9D1 WDFY3 WDR25 WDR44 XYLT1 YEATS2 ZBTB44 ZDHHC20 ZEB2 ZFPM2 ZFYVE9 ZNF181 ZNF287 ZNF354A ZNF451 ZNF485 ZNF536 ZNF566 ZNF568 ZNF580 ZNF618 ZNF700 ZNF789 ZRANB1 ZSCAN30 ZSWIM5 ZSWIM6
